Paper: PMC12363954
Gene lists read by software from the paper's tables and supplementary files (Rummagene). Names were converted to human gene symbols, whatever the organism studied; row order is not kept.

Column: media-4.csv--gene
Genes (717): A2M, AADAT, AAK1, ABCA4, ABCA5, ABCB9, ABCC11, ABHD8, ACAP3, ACKR2, ACKR3, ACSS2, ACVR1C, ADA, ADAM28, ADAMTS7, ADAMTSL2, ADARB2, ADGRE2, ADGRF3, ADGRG1, ADGRL3, AFAP1L2, AFDN, AGRP, AJAP1, AK7, AKNAD1, ALDH3A2, ALDH4A1, ALOX15, AMBN, AMBP, ANGPTL1, ANK2, ANKMY1, ANKRD16, ANKRD50, ANKRD55, ANO1, ANXA4, AP2A2, APBB1, APH1B, APOBEC3A, ARG1, ARHGAP42, ARHGAP44, ARHGEF7, ARK2C, ARL3, ARL4C, ARPC5L, ARTN, ASTN1, ATG4D, ATG9B, ATP13A2, B4GALNT4, BACE2, BAG3, BAMBI, BBS2, BCAR3, BCR, BEND7, BEX1, BEX2, BEX4, BIRC3, BIRC7, BMP2, BMP8B, BRF1, BRINP2, BSPRY, BTG3, C5, C5orf34, CA6, CABIN1, CABP7, CACNA2D4, CACNB2, CACUL1, CALD1, CALHM2, CALML4, CALU, CAP2, CAPN8, CARD19, CARD6, CAV2, CAVIN4, CCDC12, CCDC126, CCDC197, CCDC24, CCDC7, CCDC81, CCL25, CD1C, CD248, CD82, CD9, CD99, CDC14B, CDK20, CDKN1A, CEMIP, CENPP, CERCAM, CFAP20DC, CHKA, CHL1, CHMP7, CHRNA1, CISH, CKM, CLC, CLECL1, CLGN, CLIC5, CLIP2, CLPB, CLPTM1L, CMBL, CMTM8, CNBD1, CNTNAP2, COL6A2, COL9A2, COLEC12, COLGALT1, COMMD3, CORO1C, CORO2A, CPQ, CPS1, CPT1C, CPVL, CRIP3, CRLF2, CRYBG3, CSF1R, CSMD2, CSPG4, CYB5R2, DARS1, DBH, DDX31, DEAF1, DENND3, DENND6B, DESI1, DLC1, DLG3, DNAJC24, DNASE1, DNLZ, DNMT3L, DOCK6, DOT1L, DRAM1, DRICH1, DSC2, DSC3, DUSP19, E2F2, EBF4, ECE2, ECEL1, ECM1, ECM2, EDA2R, EDARADD, EDNRB, EEF2K, EFNB2, EHD2, ELAVL4, ELF4, ELFN2, ELOVL6, ENAM, ENDOU, ENG, ENPEP, ENPP4, EPAS1, EPHA1, EPHA4, EPHB2, EPN2, EPOR, EPS8L1, ETS1, EVL, EXOSC5, F2RL3, FAAP100, FABP4, FAM110C, FAM120A, FAM124B, FAM3D, FAM53B, FAM9B, FASN, FAT3, FAT4, FBN2, FBXO44, FBXW8, FCAR, FCER2, FCHO1, FCHO2, FDXR, FERRY3, FGD5, FLNB, FLRT1, FLRT3, FMNL3, FNDC3B, FOCAD, FOXK1, FPGS, FRAT1, FST, FSTL4, FUT7, FXYD2, FYB1, FZD3, GAB3, GALNT2, GAS6, GATA2, GATB, GCHFR, GCLM, GCNT4, GEMIN7, GFAP, GGT5, GJC1, GLB1L2, GLIPR1L1, GM2A, GNA11, GNA15, GNB1L, GNG11, GNPDA1, GOLGA7B, GPM6B, GPR137B, GPR17, GPR176, GPRASP1, GPT2, GPX7, GREM1, GRHL1, GRIK5, GRK5, GSTM1, H3C6, HAAO, HABP4, HASPIN, HCFC1R1, HECW1, HERC2, HGSNAT, HIC1, HID1, HLA-DMA, HLA-DMB, HLA-DOB, HMGN5, HOMER3, HOOK2, HPCAL4, HPGD, HS3ST1, HSH2D, HUNK, IFITM1, IFT122, IGF1R, IGF2BP1, IGFBP2, IGFBP7, IGLL1, IL10, IL17RE, IL18BP, IL19, IL1R1, IL1R2, IL1RN, IL33R, INTS1, IPCEF1, IQCE, IQSEC1, IRX3, ISM1, ITGA1, ITGA4, ITGA6, ITIH1, ITPKA, IVD, JADE2, JCHAIN, JMY, KANK2, KAZN, KCNA5, KCNJ2, KCNK17, KCNK3, KCNMA1, KCNN2, KCNQ1, KCP, KCTD3, KIAA0930, KIAA1549, KIAA1671, KIF24, KIF26B, KIT, KLF10, KLF16, KLHL14, KLHL17, KLHL30, KRI1, KYAT1, L3MBTL4, LAMB1, LAMB4, LARP1, LAT2, LCN10, LCN6, LDB2, LDLRAD4, LGR5, LIMD1, LIPA, LIPI, LMTK3, LRFN2, LRP5, LRRC15, LRRC3, LRRC3B, LRRC46, LRRK1, LTK, LY86, MAB21L1, MACROH2A1, MAD1L1, MAFK, MAG, MAGED4B, MAK, MAL, MAP1S, MAPK12, MAPK13, MAPKBP1, MBD3, MDGA2, ME3, MEGF11, MELTF, MFAP4, MGAT1, MICALL1, MICU3, MIOX, MKNK2, MLLT3, MME, MPP7, MPZL1, MREG, MSI2, MSMP, MXRA7, MYADM, N4BP3, NAALADL2, NADK, NAT9, NAV2, NBEAL2, NCAM2, NCDN, NCKAP1, NCOR2, NDFIP1, NDOR1, NDRG4, NECTIN2, NECTIN3, NELL1, NELL2, NETO1, NEXN, NFIB, NFKBID, NGLY1, NIBAN3, NLGN4X, NOTCH2, NOVA1, NPIPB11, NPIPB4, NPIPB5, NPPC, NPTX1, NRCAM, NRP2, NRROS, NRXN2, NSG1, NTSR1, NUDT1, NUDT11, NUDT14, NUMA1, OBSL1, ODF2, OPN4, OTULINL, P3H4, PABPC4L, PALD1, PALM, PAN3, PARVB, PBX3, PCDH10, PCDHB12, PCDHB13, PCDHB15, PCLO, PDE6B, PDE7B, PDGFRB, PDK1, PDK4, PDLIM1, PGAM2, PHACTR2, PHYH, PIK3C2G, PIK3C3, PIK3R6, PITPNM2, PKHD1L1, PKIA, PLA2G2C, PLAG1, PLCB3, PLCB4, PLPP5, PLVAP, PLXNB2, PMEL, PMEPA1, PNMA1, PNPLA6, PODN, POLR1G, PON2, PPFIBP2, PPIL6, PPM1F, PPP1CA, PPP6R1, PPP6R2, PRDM8, PRELID1, PRG2, PRG3, PRICKLE3, PRKCE, PRKD1, PRKG2, PRMT2IP, PRODH2, PRRG1, PRRT2, PRSS1, PRSS2, PRSS33, PSD4, PTGIS, PTGS1, PTMS, PTPRCAP, PUS1, PYGM, PYM1, QPRT, QTGAL, RAB6C, RAB8A, RASAL2, RASAL3, RASD1, RASGRP2, RBM10, RBM11, RBM43, RBSN, RCAN1, RERGL, RGMB, RGS1, RGS2, RHBDF2, RIMS3, RNASE2, RNF217, RNF44, RORB, RPH3AL, RPS6KA1, RPS6KA2, RPS6KA4, RPTOR, RSAD2, RTN4RL2, RYK, S100A1, S100A13, S1PR3, SARDH, SASH3, SBF1, SBK1, SCAMP3, SCML4, SCN3B, SCRN1, SDC2, SDK1, SELENOP, SEMA3D, SEPTIN9, SERHL2, SERINC2, SERPINE1, SERPINI2, SGIP1, SGTB, SH2D3C, SH3KBP1, SH3PXD2A, SHE, SHISAL1, SHROOM3, SLAMF6, SLC12A3, SLC12A7, SLC15A2, SLC17A9, SLC22A11, SLC22A12, SLC2A5, SLC39A8, SLC43A2, SLC51A, SLC5A3, SLC5A9, SLC7A2, SLC9C2, SLFNL1, SMARCB1, SMIM24, SMPD2, SMYD2, SNAI1, SOCS2, SORBS2, SOX11, SOX4, SPACA9, SPACDR, SPATC1, SPATS2L, SPDYE1, SPPL2B, SPSB1, SRGAP3, SRSF12, SSH1, ST3GAL1, ST3GAL3, ST8SIA2, STAG3, STS, STXBP5, STXBP5L, SUGCT, SULF2, SUPT3H, SUSD3, SV2C, SYNM, SYT11, TACC2, TAFA1, TAGAP, TAGLN, TAGLN3, TBC1D14, TBC1D31, TBC1D9, TBCD, TBKBP1, TBX21, TCHP, TCIRG1, TDRD10, TEAD2, TENM1, TENT5A, TERT, TFAP2E, TGFBR1, THEMIS, TIFAB, TIGD4, TIMM13, TLCD5, TLE3, TMC3, TMEM217, TMEM233, TMEM63C, TMIGD2, TMSB15A, TNFAIP3, TNFRSF8, TNIK, TNK1, TNK2, TNS1, TP53, TRAT1, TRIB3, TRIM14, TRMT9B, TSGA10IP, TSPAN18, TSPYL5, TTC28, TTC39B, TTYH2, TUB, TUBB3, UACA, UBASH3B, UBE2E3, UBXN10, UCMA, USF3, USP44, USP6, VANGL2, VDAC1, VIPR2, VSIG10, VSIG2, VWA1, VWA2, VWA3B, WDR49, WNK3, WNT4, WNT9A, XXYLT1, ZBED2, ZCCHC7, ZFHX3, ZFPM2, ZIM2, ZMAT3, ZNF155, ZNF229, ZNF264, ZNF296, ZNF333, ZNF426, ZNF532, ZNF536, ZNF568, ZNF624, ZNF664, ZNF721, ZNF771, ZNF829, ZNF844, ZNF880

Column: media-6.csv--Kinase_Gene; media-7.csv--Kinase_Gene
Genes (133): ABL1, AKT1, AKT2, ATM, ATR, AURKA, AURKB, AURKC, CAMK1, CAMK2A, CAMK2B, CAMK2D, CAMK2G, CAMK4, CDC42BPA, CDC42BPB, CDC7, CDK1, CDK16, CDK2, CDK3, CDK4, CDK5, CDK6, CDK7, CHEK1, CHEK2, CHUK, CILK1, CLK1, CLK2, CLK3, CSNK1A1, CSNK1D, CSNK1E, CSNK1G1, CSNK1G2, CSNK2A1, CSNK2A2, DAPK1, DMPK, DYRK1A, EIF2AK2, FYN, GRK1, GRK2, GRK3, GRK4, GRK5, GRK7, GSK3A, GSK3B, GTF2F1, HIPK1, HIPK2, IKBKB, LCK, LYN, MAK, MAP2K1, MAP2K2, MAP2K3, MAP2K4, MAP2K6, MAP4K4, MAPK1, MAPK10, MAPK11, MAPK12, MAPK13, MAPK14, MAPK3, MAPK7, MAPK8, MAPK9, MAPKAPK2, MAPKAPK3, MAPKAPK5, MARK4, MINK1, MTOR, NEK1, NEK2, NEK4, PAK1, PAK2, PAK3, PAK4, PAK5, PAK6, PDK1, PIM1, PKD1, PKD2, PLK1, PLK2, PLK4, PRKAA2, PRKACA, PRKACB, PRKACG, PRKCA, PRKCB, PRKCD, PRKCE, PRKCG, PRKCH, PRKCI, PRKCQ, PRKCZ, PRKD1, PRKD2, PRKDC, PRKG1, PRKG2, RAF1, ROCK1, ROCK2, RPS6KA1, RPS6KA2, RPS6KA3, RPS6KB1, RPS6KB2, SGK1, SRC, SRPK1, STK11, STK24, SYK, TGFBR2, TTK, UHMK1, WEE1

Column: media-7.csv--Substrate_Gene
Genes (247): ABCF1, ABI1, ACIN1, ACLY, ADD1, ADD2, AHNAK, AKAP12, ANAPC4, API5, ARHGEF6, ARID1A, ARMC10, ATRX, BAZ1B, BCL6, BCLAF1, BIN1, BLOC1S3, BMP2K, BRD4, BRD7, BUD13, CAD, CAP1, CARHSP1, CBX1, CBX3, CCNK, CCNL1, CCNL2, CD2BP2, CDK11B, CDK2, CEP170, CEP350, CETN2, CHAF1A, CHAF1B, CHCHD3, CHD1, CLK3, CLN3, CREB1, CTR9, CTTN, DAXX, DDB2, DDX23, DIDO1, DKC1, DNAJC5, DNMT1, DSN1, DYNC1LI1, DYRK1A, EIF4G1, EIF5, EIF5B, ELL, EP300, EPS15L1, ETV6, EZH2, FLNA, GATAD2A, GLYR1, GTF2F1, HDAC1, HMGA1, HMGN1, HNRNPA1, HNRNPC, HNRNPD, HNRNPH1, HNRNPK, HSF1, HSP90AA1, HSP90AB1, HSP90B1, HSPB1, ICAM3, ILF3, ILKAP, INCENP, INTS1, INTS12, IQGAP1, ITGA4, ITPR3, IWS1, JUND, KDM5A, KHDRBS1, KIF4A, LASP1, LAT2, LBR, LEO1, LIG3, LMNA, LMNB1, LYAR, LYN, MAP1S, MARCKSL1, MATR3, MCM2, MDC1, MEF2D, MGMT, MKI67, MORC2, MTA1, MTA2, MTDH, MYO18A, NCAPH2, NCBP1, NCOR1, NCOR2, NMT1, NOP56, NPM1, NR3C1, NRBP1, NSFL1C, NUCKS1, NUCLEOLIN, NUMA1, NUP153, NUP214, PAG1, PARP1, PCF11, PDAP1, PHIP, PI4K2A, PIAS1, PML, PNKP, PNN, POLD3, POLR2A, PPHLN1, PPIG, PRDM2, PRKAR1A, PRKAR2A, PRKAR2B, PRKD2, PRPF3, PRPF38B, PSMF1, PTDSS2, PTK2B, RALY, RANBP2, RANBP3, RB1, RBBP6, RBM10, RBM14, RBM15, RBM39, RCC1, RCSD1, RPS6KA4, RRAS2, RSF1, RSRC2, RTN4, S100A9, SAFB, SCML2, SDC2, SEC31A, SEC62, SET, SIN3A, SIRT1, SLC2A1, SLC4A1, SLC9A1, SLTM, SMARCA2, SMARCA5, SMARCC1, SMARCC2, SMC3, SMC4, SNIP1, SNRNP70, SNW1, SON, SPTBN1, SRF, SRRM1, SRRM2, SRSF1, SRSF11, SSRP1, STMN1, STX4, SUDS3, SUN2, SUPT5H, SVIL, TAF12, TAF3, TAOK3, TCEA1, TCOF1, TFPT, THOC5, THRAP3, TMPO, TOP2A, TOR1AIP1, TPR, TRA2B, TRIM24, TRIM28, U2AF2, UBE2O, UIMC1, USF1, USP20, USP39, USP7, VAMP4, VASP, VDAC1, VIM, WNK1, WRNIP1, XPC, XRCC1, YEATS2, YY1, ZBTB7A, ZC3H14, ZC3H4, ZC3HC1, ZCCHC8, ZFP91, ZNF217
